Source: Rummagene, which extracts columns of genes from supplementary tables. Genes are given as human symbols even where the study used another organism, and not in the table's order.

Genes (9): SERPINH1, COL1A1, HMGCR, MVK, GAPDH, VEGFA, MVD, FGF2, FDPS
Column: etm-21-03-09655.nxml--Gene_name
Caption: Primers were obtained from Sangon Biotech Co., Ltd. and the sequences are listed in **Table I**  Primer sequences used for reverse transcription-quantitative polymerase chain reactionGAPDHHMGCRFDPSRhoAFGF-2TGF-β1VEGFCOL1A1HSP47MVDMVK

Paper: PMC7851600
